Paper: PMC11605500
Source: Rummagene, which extracts columns of genes from supplementary tables. Genes are given as human symbols even where the study used another organism, and not in the table's order.

Column: EXD-33-e15150-s004.pdf-0-Gene_Symbol
Genes (8): IL1B, IL36G, IL6, HPRT1, CXCL8, CAMP, IL17A, DEFB4A
